Paper: PMC9106346
Source: Rummagene, which extracts columns of genes from supplementary tables. Genes are given as human symbols even where the study used another organism, and not in the table's order.

Column: jci-132-156063-s078.xlsx-Sheet_1-Unnamed_0; jci-132-156063-s078.xlsx-Sheet_1-Symbol
Caption: Supplemental table 2
Genes (2292): NDST3, APLP2, COL9A2, ARHGAP10, PPM1J, PLCB4, DCAF8, LGALS1, CHCHD2, PIM3, SNTB1, PAEP, CNP, NDC80, ABCC2, LRCH3, BICDL2, ZWINT, VAMP1, SNAP25, SERPINB6, HNRNPLL, CCL5, HRH2, CYP2R1, PLEKHM3, RRM2, TRIM46, ARHGEF12, LMTK2, H2AC20, TOE1, PTGS1, SLC36A1, EIF2AK4, NEIL1, GNLY, ST8SIA1, TRAPPC4, SERINC4, PRADC1, NREP, ATP6V0A1, MSANTD1, DZIP3, TNIP1, SLC18A2, CXCL9, HIVEP3, SCARF1, ZNF708, F13A1, MVB12B, RAPGEF6, KLHL14, CACNA2D3, DNTT, THBS4, GRINA, L3MBTL2, TUBGCP4, CCR4, RABEP2, RTN1, F2R, TRIM16, TANC1, RHCE, SEMA4C, PLAG1, MRPL52, E2F1, EYA4, TRIP10, TSHZ2, NAP1L3, NAA38, PKHD1L1, FAM110C, PMP22, PIF1, TIMM9, CTSD, GPRASP1, CCDC154, HIGD2A, ZNF226, CDC20, ALDH4A1, ACOT6, CXXC1, EXOC3L4, HMGB3, ACSL4, R3HDM2, COX5A, BCHE, UQCR11, SEC14L5, SLC26A8, DISC1, TCF3, KLRC2, AFF1, MS4A7, STXBP6, CTSB, JCHAIN, CCNB3, GZMA, NELFB, ZBTB20, PITPNA, YIF1A, TET1, CRACR2B, CAPN2, ARHGAP31, RAP2A, BBS12, SEC14L1, DDX11, CDC25C, CD226, P4HTM, CYP27B1, TIAM1, RAD54L, ADGRB2, DIAPH3, ESR1, TBL3, WDR86, CD55, CRYBG3, CSRP1, BCAT2, PCNA, DNAJC24, BCAT1, C5AR1, DNAI2, ACCS, OAS1, GLDC, MLLT11, LRP1, SFRP5, ASXL3, TRMT2A, PRDX6, CD247, COX8A, MED13, YWHAG, OPHN1, ENDOU, ZNF527, NPR1, ACOT7, CLIC5, LARP1B, RNF181, NDRG2, ZNF177, CNGA3, FBP2, GABPB1, IKZF2, VPS13D, INTS11, ANKRD54, CD180, JAKMIP1, CLSTN3, TMEM107, BIN1, PCDH20, STX2, EXOSC9, LY96, KDM5B, TSPAN15, TSPO2, HMBS, PLXDC2, CRISPLD2, CDC123, LRIG3, HDC, DOK7, ASL, ART4, LYRM4, NECTIN4, NLRC3, TCTA, F2RL1, OSCP1, MAN2B1, IFI27L2, CLEC5A, MAP4K4, MACO1, TES, PLPP1, MYL6, SNRPA1, PLXND1, CEBPA, PDCD1LG2, ZNF106, SIGIRR, TOMM40L, GMPPB, SCAF4, EMC2, PPBP, GAS7, VPS37D, PLEKHG4, LARP4B, ZBTB38, PKIG, PLVAP, DNAH17, GPX1, RAB37, DCAF12, CAMKK2, CLEC1B, ZPBP2, ARHGAP20, HERPUD2, MTARC1, TBX4, HIP1R, CA13, TPH2, ANAPC7, DIXDC1, PPIC, SMG1, GPRASP2, CRELD2, UBB, DROSHA, ARPC5L, ASH1L, PPP1R3D, KDM3A, SLC35G6, WNK1, SETD7, DPEP1, CHD1, SIT1, COQ4, RITA1, ZNF449, PLAGL2, PFKFB1, NCR1, CDKL2, GPR68, PANX1, CRIP2, MN1, KDELR2, MSMB, MYL9, GSPT1, BLVRA, PLAAT4, WWC2, S1PR2, NFKBIE, DIMT1, TPM4, ALKBH7, ZNF860, SERPINI1, KMT2D, CARMIL1, CD320, EMSY, ZNF416, RECQL4, PLAAT3, AACS, TRAPPC11, CCDC68, EMILIN2, MPL, ZNF471, SERTAD2, IL36R, RALA, AKAP5, DNASE1L2, ABCA13, KRAS, LCK, SEPTIN1, TP53BP2, PTX3, HSH2D, RTL9, CHMP1A, PIGR, H2AX, INA, LRRC8A, TOP2A, KCNN2, MKNK2, GPSM1, GRAMD2A, PHF21A, CPNE8, SCG3, POU2F2, CC2D2B, LRRC25, IGF1, MZB1, SLC25A45, CISD3, S100A10, SLAMF9, MRGPRE, HIPK2, ASPH, TRIO, KL, DPP4, DOCK5, MTF1, CUTA, FIS1, GAS2L1, TNFRSF8, FNDC3A, COG6, DOK6, P2RY12, RALGDS, GRXCR2, BORA, MARF1, COLGALT2, EPOR, MYEOV, SFT2D2, SCG5, RHAG, FBXL20, DGKQ, TUBA8, ATF7, TACC1, WDFY4, NME7, EML1, CCL28, TCL1B, IGF1R, CELF2, SCARF2, TM9SF2, SLC2A4RG, NOL12, PPP4C, NCAPD2, PSTPIP2, NDUFAB1, ARID5B, ECM2, KIFAP3, SLC39A13, CIRSR, SLC25A37, USP36, MED27, S100A1, AOAH, MCOLN3, ZNF300, GALNT15, ZNF428, PSMD14, CRAMP1, SLCO4A1, WFIKKN1, RCBTB2, SLC7A11, BHLHA15, ZC3H7A, CDC6, BNIPL, SAMD3, PKNOX2, RTN4, SLC22A23, SNAPIN, FUOM, CMTM5, MCOLN2, FKBP1B, ADAM32, MAP3K15, TARBP1, COPG2, MAFF, ABHD6, NEBL, TGM3, DMRTB1, MAGED2, SCARB1, PRDM2, EXOC2, BCL2A1, TCF7L2, PER3, ADD2, SCAND1, MCM4, PEX16, CCDC157, ZNF609, LONRF1, PDE3A, MICU3, STAR, FMO5, SNRNP25, SLC2A5, CPOX, APOD, WASF2, RXRG, CLASP1, PCGF3, SLC25A4, CLCN4, SMYD3, NUP98, CRYL1, EXTL3, NCKAP1, TCAF1, MAML1, PNMA8A, EOMES, FNDC3B, SLC35F6, CTBP2, FOXRED2, RRP12, CC2D1A, CSNK1A1L, DNAI4, IGF2R, IL10, RASSF7, STARD8, ZFYVE1, BAIAP2L1, CNOT4, EPHB1, SYDE2, PDIA6, SLC52A2, RAB6B, CD8A, SCML1, ATP6V1C2, TMTC4, ENTR1, PIK3CB, INSIG1, ARMC12, IL2RB, MBD6, PLEKHH3, GFI1, BTBD7, CLIC4, PGAP3, KLF11, NCOA6, ACADS, H1-3, RELN, ANGPT1, B3GALT1, HOOK3, MGARP, ZBP1, UBR7, PDE8B, APP, RAD51AP1, ATXN3, SBF2, LIMK1, TBX21, NOB1, UQCC3, GPR21, PLK1, ABHD15, FHL2, ZMYM3, CST7, VMP1, PBLD, GAPDHS, ACOT11, SERPINB9, RFC5, NAP1L5, MKI67, ADAMTSL5, KCTD20, ARHGAP18, CCHCR1, NECTIN3, CLDN5, CCNJL, KCNJ15, GDAP2, NDUFAF3, R3HCC1, OSBP, AGO3, ZNF652, MIEF1, H2AC21, IRS2, RAB3C, ZBTB26, SSBP3, UBE2E2, MMRN1, SOX4, RUMY1, SAP18, FBN2, ZBTB32, PELI2, TAS1R1, KCNK10, ESAM, BLVRB, CDKN1C, RBM15, SLC39A8, ZNF501, LONP1, CPED1, LATS2, YLPM1, SAG, TRIM72, TAB3, DRAM1, CRYZL1, AMZ1, CLDND1, AGPAT3, IWS1, CRTAM, MIMS2, DCAF6, PHF5A, PTTG2, SLC13A2, TEN1, C1R, HK2, CBX2, ARHGEF7, TCF7, DBNDD2, CYBB, RGS17, NRG4, NUB1, KDM2A, CKS2, KCTD5, PRF1, PXT1, KANSL1L, CA6, GPAA1, ZNF93, SIN3A, CDH26, ZNRF2, GLA, CHST12, SBNO1, KIF2C, KLRF1, GABRA2, TIMM8B, STN1, IFITM1, NFYC, NKTR, FCGR1A, ITGA3, SUDS3, H2BC9, DRC1, HCST, CASP4, SPCS1, MOB1B, KLF7, LDAF1, MITF, GALC, BACH1, KLF5, RNF126, BTF3, EEFSEC, NME3, DNAJB1, TSHZ3, RPRD1B, MYCT1, EID2B, AIF1, MMP14, ERGIC1, SPATA6, FBXO5, COBLL1, FGR, VANGL1, PRUNE1, LAMTOR5, PLCXD1, SMOC1, SPEN, LMAN1, SPINK2, JAKMIP2, ANAPC11, MAP2K7, NPEPPS, PROSER2, ZBED4, CPSF7, PIM1, AURKAIP1, PCP2, PLCB1, SMARCE1, RBM8A, KDM6A, ALYREF, SPTBN4, PPP1R3C, CXCR6, PRDX4, GNL1, FAM111B, ZCCHC17, ATG2B, DMGDH, PLSCR4, MRPL30, MYRFL, MOB2, UVSSA, HACL1, FCRLA, DYNC2I2, CCDC91, GNL3L, LARP4, NT5M, BEST3, PMEL, GSTM3, ARRDC1, ARHGEF26, ARVCF, MAGEE2, DLG1, PAQR9, ATF6, TMEM26, TECPR2, TPX2, XRCC3, RGS16, PAQR5, NCAPG, IL17RB, BRD8, TMEM14C, KIF5C, STON2, TULP2, ASAP1, SPAG5, LY86, TOMM20L, NACA2, ATP6V1B2, CEP43, ATP6V1H, PRR22, RHOBTB3, PLEK2, CDH2, REPS2, UBL3, PCDHGB1, SLAMF7, RAD23B, SUFU, HEMK1, MFNG, GLCCI1, IVNS1ABP, GYPC, INPPL1, RNF167, RSPH6A, SPECC1, ATP5IF1, BTBD9, UPRT, ACVR2B, SOCS3, MYLK, TRAF4, CEACAM1, ELMO1, LYSMD4, NRG1, LRRN1, TMEM131, UNC119, RTN4IP1, CYC1, SHROOM3, MPC2, UBE2R2, WBP2, ARSD, MYCBP, CXCL6, DSC2, SAXO6, NDUFA7, AQP9, GRK5, SLC66A3, RNF24, PKM, G6PC3, SLC16A1, RNPS1, EPS8, MYF6, DLK1, SPTLC2, IVD, CLU, PFKFB3, DTYMK, ASB6, GP1BB, TACR2, WDR83, ARHGEF5, UNC13B, BCL6, CHD5, PTPN4, SIRPA, THOC6, SULT4A1, SNRPF, SAV1, SRPRB, SYTL2, REPIN1, RBMS2, WDFY2, PRKCE, GTF2IRD1, CDC45, JRKL, ZSCAN32, ABHD14A, RBBP7, AQP1, BAIAP3, FAM219A, RNF216, FOXRED1, ARHGAP29, PEAK1, SMIM5, STX10, KCNK13, ABHD17A, LTBP3, TSC22D1, IKZF1, CACNB4, TARS2, SLC30A2, PUS7L, ZBTB8A, GPR88, AGFG2, ZC2HC1B, GNG11, TRPM3, GRIN1, TRPS1, EPG5, SELENOT, ATE1, TMEM181, PNRC2, IRX3, APH1A, TNFRSF21, ACP6, SELENBP1, GCNT3, KIF13B, TNFRSF18, ATP2A2, SPRY2, KPNA4, GMPR, ASB3, RAI1, LAMA3, BEND7, DNMT3B, KIF1B, ZNF467, IL17RD, ADCK1, TBCB, CD27, POMGNT1, TEAD1, STPG2, ZNF608, STAB1, SH2D1B, LDLRAD3, C2CD2, TMPRSS13, EREG, UBE2C, FBXW2, GPR141, OCRL, CLPSL2, LAPTM5, ITGB3, RNF141, SNCA, IGSF8, ECT2, KIF11, GPT2, KATNA1, CENPO, TTC24, FAM193A, FUZ, HUNK, MICB, RBM33, WNT5B, PPM1L, CAPN12, STX16, TNNI2, PMM1, KLHL21, AMIGO2, HJURP, CREBBP, RASAL3, PRIMA1, CDCA2, KYNU, GRTP1, RORC, TXNDC5, TSPAN2, BMP8B, TAS2R3, SKA3, TMEM131L, LMF2, GID8, NFIX, GZMM, TMEM14A, NFKB1, ADGRG1, IL12RB1, SPACA5, AGAP3, PGAP1, LRRC45, SLC2A11, KCNJ1, TUSC3, UBA7, TPD52, SEMA3C, FBXL14, ARHGAP11A, CCDC12, LRRC70, MAP10, IER5L, STK3, SOWAHC, ODAD1, CDK14, GORASP2, CCNI, DEPDC7, SAR1A, SYCE1, CACNB1, SMTN, PDGFB, HADHB, LARGE2, ABCC9, CREB5, HMGXB4, MAT2A, PCED1B, BCL2L11, H2BC17, KANSL1, RASAL2, PSAT1, PABPC1, SSBP4, ATL3, CD300C, SNF8, PSMC2, DDX24, CD109, TXN2, CMA1, OPA3, INO80D, SIGLEC6, TCN2, OAZ2, ZNHIT1, HOMEZ, ITGB5, SMIM1, ERC1, GMCL1, VASH2, MFSD2B, PNOC, TMEM141, DSC3, SLCO2A1, PFKP, TNFSF4, XRCC2, FCER1A, LHFPL1, ZNF485, CIAO2B, SRGAP1, HUWE1, MOB3B, KIFC1, KLRG1, ID2, RHBDD3, SFT2D1, MRPL4, PTGER3, MARCO, EMILIN3, ALDH1A2, RASSF6, TMEM88, RLN3, SEMA6B, BUB1B, FKBP7, RERE, SRRM2, LHX6, ZNF318, TSPAN31, CEP20, GZMK, COIL, SLX9, DHDDS, H2AC15, SYTL1, THBD, ZSCAN31, WARS1, NEURL1B, EPB41L4A, KATNIP, SPINT2, ADAM23, TPRA1, SSPN, ZNF227, CLTCL1, CEBPD, IDH3B, LRRC8D, EIF6, MYDGF, RTN4R, FCHO1, BHLHE40, RPIA, PPIB, LRRC10, EPHA7, S1PR5, GPHN, HELB, AK5, AQP3, PTPN7, KNL1, PVR, ABCB9, HSP90AB1, MAP2K6, CST6, DLGAP5, FNDC7, GPR82, CMTR2, RASGEF1A, TOP1, AGRN, MARCKS, GJA1, DMXL2, FANCF, ATP6V1G2, GZMB, ISG20, SAMSN1, RAB7B, ZNF516, TOR1B, JMY, GPR183, CCR5, MRPL23, SURF1, UNC45B, MSS51, UBL5, PSMD10, COA4, ALOX12, FURIN, HEATR5A, LPAR3, KCP, ERLN, PIK3R3, CCNP, SIVA1, RAP1A, SLC41A3, CHST15, PTPN22, FKBP15, ARHGDIB, EP300, DZIP1L, BMP2K, KIF7, ARSB, LYPLA2, GIPC2, SH2D1A, ANKRD37, TREML1, PPARD, SETD5, KHDRBS3, LVRN, ATP9A, POLR2I, ANAPC5, CRYGS, RNF19B, ARHGEF39, NAAA, ZNF697, CCND1, CXCL16, DDIT4L, CRACD, GSTK1, GFRA1, TMLHE, GRB7, SPTA1, IL1R1, MRPL37, HAUS3, PXDC1, ITGB1, TTC23L, GALT, R3HDM1, ENTPD1, SRRT, RASSF1, FBXO39, NTNG1, RGS3, HNRNPA0, CCDC122, FCF1, MAMDC4, CALML3, LNPK, TRIM45, IL17RC, MARK3, TMEM164, SUGCT, PDGFD, GCNT1, H2BC12, ALG13, TLN2, RIMBP2, KAT2B, IL18, VSIG8, ETHE1, ZNF793, CLMN, ABCA6, OSGEP, MRPS15, STMN1, TGFA, CYRIA, WWP1, SLC25A35, SEC61B, CMTM7, CABLES1, B3GALT2, MFSD11, MSH5, SRSF8, PREX2, LCP2, MANBA, CENPE, HGSNAT, TRPM8, LRRC20, MED14, EIF1, HPSE, GANC, MECP2, SLC16A11, PTPRCAP, N4BP3, HIC1, ADORA2A, PROM1, ELOF1, ZC3H4, C1QA, SERPINE1, BNC2, RNASE2, SLC49A4, BLK, GDF11, ENC1, SLC8A1, ITGBL1, SHMT2, CCDC149, CTTN, DIP2C, NUFIP2, ZFP28, ZDHHC2, CD2BP2, LHFPL3, SLFN14, VPS28, DRAP1, LEPR, FABP5, FIGNL2, CKAP2L, TUBB1, GRHPR, SLC2A3, NCOR1, ATP5MC1, LURAP1, MRI1, SEC22C, CD40, CYP4F22, ZNF235, TIGIT, TRIM58, MXRA7, PIH1D1, GUCY1B1, SNRNP40, STOML1, NSD3, LEPROT, CTXN3, SAC3D1, TMT1A, EFCAB8, CYB5R3, MYO16, TMEM213, TTN, DDX60, AFAP1L2, ATP9B, LSM2, CD300E, TBC1D8, RNF150, ITGA2, FAM110A, ABR, CNTLN, MED30, PHPT1, DMAC1, CFAP184, ADAM22, H2BC14, ARL8A, SGO2, SNX30, TBPL1, PPM1M, NHSL1, TTLL3, ASXL2, RRAGC, ACSL1, SLC16A10, DNAI3, OTULINL, TNRC6B, ATP8A2, EXO1, ZNF264, HSF2BP, ROR2, F8A1, ZBTB17, RALGAPA2, SLBP, FADD, TBL1X, GNAZ, UBASH3A, HMBOX1, CLEC4G, ANKMY2, PXMP4, FAM89A, LRIT3, SERPINB5, H2AC8, NDUFS3, RPGRIP1, PPP1R16B, HEXIM2, PCBP2, FAH, MPDZ, CDK1, SLC22A15, NEK8, CBL, KCNN3, CPSF4, TUBA1B, GPR18, H2BC5, C3AR1, CLN6, IFIT5, GRAMD1C, NAIP, ABT1, DNAJB5, KALRN, MTFR1L, BCAS4, CAVIN2, SP1, HRH1, POU2F1, ITGA2B, PTGS2, COG4, CDKN2B, CCSER1, ASTE1, FBXO3, MGAM, ORC1, PCOLCE2, CD19, POU4F1, CTTNBP2, EPHA3, TAS2R14, VAPB, MIDEAS, CASP1, ZNF236, SEMA3G, FADS3, LDLRAD4, STAT4, NRXN3, UBE4B, NAGPA, RHBDL1, ATP1B3, RRAGD, EVA1B, NFE2L2, FCRL6, PATL1, ENDOD1, SWT1, RAPH1, PDGFC, NF1, TAGAP, ETV1, EFEMP2, LRRC8B, EMC4, CFAP126, GGH, SMAD1, ARID1B, DPYD, MED12, RHBDD1, VPS51, GSDMC, ETFB, TMEM223, ACAT1, MTX3, SEZ6L2, HSPH1, NME8, PGAP4, TP53I11, DAPK2, STAU1, RGS9, ABL2, OGG1, CACNA1A, ING5, SLC25A10, SMIM8, MCM2, ABHD8, CLEC2D, ZXDC, TAF11, SHTN1, NAV1, TREM2, SLC48A1, IL17F, MARCHF8, MRPL11, HOXB5, MBLAC1, TEK, FLRT2, NUF2, ARHGAP17, SLC5A3, MANEA, ATP6V1A, SEPTIN11, FPGS, USP9X, CEP350, POLE, MCM8, ZSCAN29, WNT6, RDH12, NME2, OCIAD2, ABCA4, IER3IP1, UMODL1, ZNF746, FAM221A, TICAM1, HPS6, ST6GALNAC6, DPY19L1, H3C4, SHROOM4, TERT, TNRC18, GPAT3, PLEKHS1, MYL4, SIRPB2, TRAF2, MAML3, WNT10A, GDAP1L1, FAM76A, DERL3, VMAC, ARPP21, MYOF, VOPP1, GINS2, BABAM2, COL11A1, KLRC3, DLG2, ATP7A, RAP2B, YIF1B, LIMS1, SHC2, GANAB, CSRNP2, ACP5, TNFRSF12A, MCM10, R3HDM4, VTI1A, TMPRSS2, PLS3, SH3BGRL2, CTNND1, HMCN1, CD163L1, ANK1, GABBR2, VAMP8, PLA2G2D, AVP, SGIP1, HTR1F, SLAMF8, TICRR, PID1, CHRNA5, DYSF, TNRC6A, PEDS1, LY75, SLC26A3, MAML2, SLC39A3, HACD1, HAGHL, CEP55, LTBP1, RAB3IP, DENND1A, PPP1R9A, EBP, SOS1, ZSCAN12, GAPVD1, CLSPN, RNF17, AMIGO3, MIXL1, TUBGCP6, TK1, OAT, NUDT5, MB21D2, L3MBTL3, CD79A, TTC5, UGGT1, JAG1, LMNA, PRR5, MYO10, TET3, ABHD1, PSMD9, MAP2K5, PPP1R8, MAFG, SPAG4, PTPMT1, LYVE1, FAXDC2, TESMIN, UCN, ZNF366, ZC3H13, ARAP3, FGFBP2, IFNGR2, LY6E, IQCK, HPGDS, IRAK4, SNRNP70, ACKR2, UHRF1, OSR2, COPZ1, C5, RFXANK, SYNJ1, LOXHD1, TENT4A, DYNLL1, MYBL2, PIN1, SAMD13, P2RX1, PSPC1, ANKRD22, YWHAQ, CCDC73, TMEM165, LAX1, CD93, BMP6, CCDC183, DHX57, AURKC, TAB2, FASLG, GPX4, HYI, RREB1, STK39, GPR55, SUMO3, RPS24, MGST1, MTERF4, GP2, CTDSP2, ENTPD4, IAH1, POTEH, DHFR, RCOR3, DENND2A, LPL, KIDINS220, EGFL8, RALGPS1, GRK3, CHMP6, CBR3, ALPK3, CRLF2, TJP2, AKR1A1, RAPSN, PCDH7, ASPM, SATB1, BSG, RNF217, YTHDC2, KHDC4, RANBP9, ABCA5, EMILIN1, PTPN9, GDA, CDK12, TBC1D4, SCHIP1, ATP8B4, SCUBE3, CDT1, AVPI1, PEX11G, NCKIPSD, ALDH3B1, SWSAP1, RAD51, BEND4, ATP11A, FOXD2, RNF212B, NYNRIN, ADAMTSL2, NXF1, TRIM36, CELA1, KLHL5, TMEM185B, BRCA2, RORB, CEP170B, RBM48, ZMAT2, KIFC2, RASEF, AGAP2, CDK10, TRIM71, PERP, OPLAH, NDUFA2, LENG9, GLIS3, RPS6KC1, HAX1, SERPINA1, NDUFB8, SMCR8, MARCHF2, FN1, GP6, LONRF3, ABCB4, HSD11B1, WASF1, EHF, E2F8, PRRC2C, CD244, ABCC12, PCDH1, HMGN4, NSD1, BRD4, CRMP1, HOXC4, ISCA1, GAB1, PRKG2, DBN1, ERLIN2, ELOA, SOCS2, GP9, KIF22, ODAD3, ARL6IP4, PXDNL, FRMD4B, FZD8, BPHL, DOK4, AGO2, ITGB7, GCSAML, ELP6, USP24, POLRMT, TRPM6, EGLN2, CD99, RWDD3, PTGDR, SLC25A12, PF4V1, ALPK1, SDCCAG8, RTP5, RHOC, SOHLH2, CASK, MOAP1, FEZ1, RHPN2, TAFA5, GATAD2B, GFER, STKLD1, FAM184B, IPCEF1, CENPL, HOXA3, RANGRF, CIRBP, P2RY11, SASH1, ATXN7, CRIP1, PKD2, RAMP1, KCNJ11, TLE3, UCHL5, DUT, PGLYRP4, USP42, ZNF567, ATP1A1, SLAMF6, EIPR1, INSR, SCARB2, UBE2E3, TVP23B, CPVL, AKAP12, MRPS9, MRPS2, SH2D3A, LRFN1, NKG7, PSAP, PLOD1, CNTNAP2, MRPL10, RPRD2, DIABLO, DCLRE1A, ZFHX3, LCA5, SLC24A4, AK1, EGFL7, HAGH, SESN3, DENND1B, ETAA1, NCR3, PBK, DEPDC1, BAZ2B, RASL10A, SGMS2, IRF2, UNC5B, RUNDC3A, DNAJC28, RAP1GDS1, P2RX5, PHYHIP, HTR7, NFKBIZ, COA3, IL1B, E2F7, AAK1, MAPK14, PSMA5, SRPK1, CLCN5, HEPHL1, ADAMTS17, GP5, FSCN1, TMEM161A, MEA1, SUMF2, ODC1, FAM170A, ZCRB1, UBE2Q2, PSMF1, KIF20A, MGAT5, RILPL1, CUX1, MRAS, SLA2, UBAC1, SCUBE1, PIWIL1, SEC31A, NPL, ACSS2, PRDM10, SLITRK5, DTNB, H1-5, CA12, SMC4, MYO5B, HPCAL1, ZBTB14, CD24, KMT2C, NUTF2, NRBP2, FLVCR2, POP1, LTA4H, PPP2R2A, IGFBP2, LPXN, DOCK7, PECAM1, PCDHB15, AURKA, CKMT2, TP53I13, CMAS, HACD4, E2F2, WASF3, OSBPL6, TRIP6, CCDC28B, UCHL1, THBS1, MAP7D2, CILP, SEC31B, CMTM1, SYN2, GABARAPL2, PLA2G5, FAAP24, FASTK, TRIB1, ADRB2, STOM, PTPRE, GOLPH3L, DAD1, RGS10, PSMD4, ENTPD3, BCL2, PITPNM3, BRSK1, CHD7, KARS1, SCRN2, ZNF101, CPPED1, TSHZ1, BRI3BP, KIF3B, CXCL12, SESTD1, CD79B, PNRC1, DIPK1B, NHP2, PSMB6, TMOD1, RAB3IL1, GINM1, ZNF441, VWA2, GDF10, DCTPP1, EML4, AP1S3, MYO1D, TP53, TMEM40, MARCHF6, NOSTRIN, NUP214, ZFP36, POLR2A, CCNF, SLFN11, KLRB1, KCNJ2, NFAT5, KLRD1, TRMT10A, POLR2G, GIGYF2, ACAP1, WDR11, CD5L, SMAD2, TKTL1, NQO1, SYNGR4, DRD5, GATA2, LIN52, RPUSD1, NR2C2AP, CPEB3, AMDHD1, SIPA1L1, CLNK, ISY1, IDH2, TNS3, NMUR1, CLEC9A, DAPK3, LGALSL, PSMD3, CENPH, UBA5, ID3, NIBAN3, ARL4D, WDR91, FNIP2, FNTA, SMYD2, CBFB, SUSD3, CLDND2, RYR1, ILF2, TDRP, FOXM1, RNF157, DNAJC13, ACVR1B, STRIP2, PRKCH, ST6GALNAC5, TMEM184B, LANCL1, SERPINB2, BUB1, ZNF583, SMOX, COL4A5, PAPLN, LIPE, SLC52A1, ITM2A, ARL6IP5, DPH3, TBCD, MRPL41, IFNAR2, RCOR1, SERPINE3, POPDC1, COL20A1, APBB2, ARHGAP23, TSPAN9, PAPSS2, TMEM259, TFCP2L1, PDE5A, SYNE3, FOXO3, PPP2R2B, CHCHD1, PIM2, OLFM4, AOC2, PCSK7, KITLG, ARID1A, LIPM, NUSAP1, AMIGO1, NUP153, LRRC55, CALCOCO1, EVI5, MYC, RHOBTB2, BNIP3L, TTK, PCNX2, GRM4, CHRNB2, SPPL3, RAB42, LUZP1, ZNF316, RAB27B, TMEM158, MXD4, PCLAF, YPEL1, RIN3, HSD17B10, RHOF, MCM3, NAXE, PTPN13, PRSS57, SLC25A11, ENPP4, ATP6V0D2, TOMM40, LMNB1, PCDHB2, ISOC2, S100A13, CD163, PSME4, FTH1, DSCC1, ZNF624, CLYBL, SCAF8, MYL11, BPGM, ATP5MF, INAFM2, ADCY1, SPAG1, AGA, IGSF9B, EGF, HADH, CDCA7L, KLRK1, TSEN54, ARHGEF3, MAFB, NEK2, SMARCA2, CSNK1E, FZD10, LIG1, GRAP, PHLDA3, CREB3L2, HYKK, TMED3, VMO1, MRPL9, PARVB, KLF4, MAP2, SNX27, ARHGAP6, VAMP2, NUDT12, TYMS, CCNB2, ZMYM4, PTCD2, ANP32A, MPC1, SPP1, LIME1, ADRA1A, SMG7, DOCK4, VWA5B1, TTC3, TAL1, CCDC167, PCYT1A, HOXB7, FLACC1, SLC46A2, CDPF1, RNF152, CISD2, MTHFD1, HINT2, EHD3, TBCC, NUP42, CENPM, KMO, ARHGEF15, DIAPH2, MATK, AIFM3, MKRN2, CXCR3, MS4A14, AIP, SYTL4, TPP2, NDUFS2, SMC2, UBE2O, DLX4, CSF1R, IGFLR1, CPA3, ZNF268, KBTBD8, DHCR24, RFTN1, DCUN1D2, ADAT2, OST4, NOTCH2, ELOVL7, MAP4K1, RBBP6, USP3, DEPDC4, FOXJ2, REEP1, TRADD, PDIA4, ATXN2, DENND2C, TOX2, PTCRA, FBRSL1, TMEM163, RUFY1, MDM4, FN3KRP, COX14, LIMA1, CCL22, TP53INP2, KIR2DL4, H2AC14, PRCP, CHMP7, ECPAS, STOML2, PDK1, DCPS, SFRP4, FZD6, IFT140, UBR4, KLHL23, E4F1, TMEM245, MUL1, FOXJ3, VSIG2, DNAJB11, ASCC2, CTSW, HACD2, EHD2, CCNA2, CNIH3, HSBP1L1, DAPK1, SDK2, ROMO1, ARHGAP42, JRK, GABRR2, IRAK3, MCOLN1, RFX8, TBC1D10C, ERLEC1, BTBD10, SOX5, HVCN1, TFPI, MYO1G, CLEC1A, OSBPL1A, DPF3, PRKAR2B, SLC25A38, SREBF2, DCBLD2, PLEKHO1, ACER2, CD3G, PTTG1, ETV6, H2AC7, WEE1, STYXL1, SNX24, STAMBP, VCAN, KCNK7, FRMPD3, AZGP1, ZNF397, ZNF592, ITPA, SPAG6, COL18A1, GZMH, LINS1, KCNIP4, KIF15, TSC1, NLRP3, ITGAX, IL27RA, SPTLC3, PLEKHF1, ABHD11, CLPS, EVA1C, MGAT3, SLFN5, COP1, CD2, PVRIG, MPPED2, ZNF787, SLC4A1, MELTF, EML6, PTK7, TRIM17, ADGRL2, IRF4, BIRC5, NAGA, SMIM43, CD44, CCNE2, SLC35A4, RORA, IL2RG, SWI5, LAIR1, INKA1, ETS2, HIVEP1, PRRG4, OGFOD1, H2BC11, SCN9A, CDC42EP2, COCH, FKBP5, PKLR, ASB14, ISG15, GCSAM, ACOD1, TFB1M, DNAJC1, THAP10, SORBS1, CFAP44, TAFA2, IFT27
